Paper: PMC9312424
Source: Rummagene, which extracts columns of genes from supplementary tables. Genes are given as human symbols even where the study used another organism, and not in the table's order.

Column: pcbi.1010295.s014.xlsx-CHO-Genes
Caption: Gini genes (genes with low GC) accompanied by their GO identifiers for different species (**S3 Table**)  List of Gini genes identified using each of the 15 transcriptomes—GTEx, HPA, CellMiner, Klijn et al. [37], 9 organisms in Brawand et al. [35], C. elegans cell types, and CHO cells.Each tab of the excel file is one transcriptome. For 9 organisms from Brawand et al. [35], 20% of genes with lowest GC were considered as Gini genes.(XLSX)  Click here for additional data file
Genes (2040): AAR2, AARSD1, AASDHPPT, ABCE1, ABCF3, ABHD12, ABHD16A, ABHD5, ABI1, ABRAXAS2, ABT1, ACAD9, ACAP3, ACAT1, ACBD3, ACO1, ACO2, ACOT7, ACP6, ACSL5, ACTB, ACTN1, ACTR1A, ACTR2, ACTR3, ACTR5, ACTR8, ADAT1, ADCK2, ADD1, ADH5, ADIPOR1, ADIPOR2, ADK, ADO, ADPRH, ADSS2, AEBP2, AGAP3, AGGF1, AGK, AGPAT1, AGPAT5, AIMP1, AIP, AK2, AK3, AKAP1, AKAP8, AKIP1, AKIRIN1, AKR1A1, AKT2, AKTIP, ALDH2, ALDH9A1, ALDOA, ALG12, ALG14, ALG5, ALG8, ALG9, ALKBH3, AMFR, AMPD2, ANAPC5, ANAPC7, ANKRD40, ANKRD46, ANKRD49, ANKRD54, ANKS1A, ANKS3, ANP32A, ANXA2, ANXA5, ANXA7, AOC2, AP1AR, AP1G1, AP1M1, AP1S1, AP2A2, AP2M1, AP3B1, AP3D1, APBB1IP, APH1A, API5, APLF, APMAP, APOO, ARAP1, ARCN1, ARF1, ARF3, ARF4, ARF6, ARFGAP1, ARFGAP2, ARFIP1, ARFIP2, ARGLU1, ARHGAP12, ARHGAP17, ARHGDIA, ARHGEF2, ARHGEF7, ARIH1, ARIH2, ARL10, ARL14EP, ARL15, ARL2, ARL2BP, ARL5A, ARL6IP4, ARL6IP5, ARMC1, ARMC8, ARPC1A, ARPC1B, ARPC2, ARPC4, ARPC5, ARPC5L, ARPP19, ARRB2, ARV1, ASCC1, ASH2L, ASPSCR1, ASRGL1, ATAD1, ATE1, ATF1, ATF2, ATG13, ATG3, ATG5, ATMIN, ATP11B, ATP1A1, ATP1B3, ATP2A2, ATP2C1, ATP5F1A, ATP5F1B, ATP5F1C, ATP5MC3, ATP5PB, ATP5PD, ATP5PF, ATP5PO, ATP6V0C, ATP6V0D1, ATP6V1E1, ATP6V1G1, ATPAF1, ATPAF2, ATXN10, ATXN3, ATXN7L1, AURKC, AXIN1, AZI2, B3GLCT, B3GNT2, B4GALT4, BABAM1, BAG1, BAG3, BAG4, BAG5, BANF1, BBS9, BCAP29, BCCIP, BCL10, BCL2L1, BCL2L13, BCL2L2, BCR, BECN1, BEX3, BICD2, BIN1, BIN3, BLMH, BLVRA, BLZF1, BPGM, BPNT2, BRAP, BRD1, BRD3, BRD7, BRD9, BRF1, BRK1, BRMS1, BROX, BSDC1, BTBD9, BTF3, BTF3L4, BUD13, BUD31, C1GALT1, C5orf15, CACUL1, CACYBP, CALD1, CAMTA2, CANT1, CAP1, CAPG, CAPN2, CAPZA2, CAPZB, CARMIL1, CARNMT1, CASK, CASP3, CASP7, CBX1, CCAR1, CCAR2, CCDC126, CCDC134, CCDC137, CCDC174, CCDC25, CCDC28A, CCDC43, CCDC47, CCDC50, CCDC59, CCM2, CCNC, CCND3, CCNDBP1, CCNH, CCNL1, CCNY, CCT2, CCT3, CCT8, CD164, CDADC1, CDC123, CDC16, CDC37, CDC37L1, CDC40, CDC42, CDC42EP4, CDCA4, CDIPT, CDK11B, CDK13, CDK4, CDK5, CDK5RAP1, CDK5RAP3, CDK7, CDK9, CDKN1B, CDR2, CEBPZ, CEBPZOS, CELF1, CENATAC, CEP20, CEP43, CEP57, CEP57L1, CEP72, CERS2, CERS5, CETN3, CFAP20, CFAP36, CFL2, CGGBP1, CGRRF1, CHCHD2, CHCHD3, CHD4, CHD8, CHIC2, CHID1, CHMP2B, CHMP3, CHMP4B, CHMP5, CHMP7, CHORDC1, CHP1, CHRAC1, CHTF8, CHTOP, CIAO2A, CIAPIN1, CILK1, CINP, CIRSR, CKAP4, CLCC1, CLDND1, CLIC1, CLIC4, CLK3, CLN6, CLNS1A, CLPTM1L, CLTA, CMIP, CMPK1, CMTM6, CNBP, CNDP2, CNIH1, CNIH4, CNOT10, CNOT12, CNOT2, CNOT8, CNPY2, CNPY4, CNTROB, COA8, COG3, COG6, COG7, COG8, COIL, COMMD1, COMMD4, COMMD5, COMMD8, COMMD9, COMT, COP1, COPA, COPB1, COPB2, COPE, COPG1, COPRS, COPS2, COPS4, COPS5, COPS6, COPZ1, COQ10A, COQ2, COQ9, CORO1B, COX4I1, COX5A, COX6B1, COX7A2L, COXFA4, CPEB1, CPOX, CPSF3, CPSF6, CPSF7, CPT1C, CPT2, CRAT, CRBN, CREBRF, CREM, CRKL, CRLF3, CRNKL1, CRY1, CS, CSK, CSNK1D, CSNK2A1, CSNK2A2, CSNK2B, CSTF3, CTBP2, CTDP1, CTNNB1, CTNNBL1, CTNND1, CTTN, CUL1, CUL2, CUL4A, CWC15, CWC25, CWC27, CXXC1, CYB5B, CYB5R4, CYCS, CYP51A1, CYTH2, DAD1, DAP3, DARS1, DAZAP2, DBNDD2, DBNL, DCAF1, DCAF11, DCAF12, DCAF13, DCAF4, DCAF5, DCAF8, DCTN2, DCTN4, DCTN6, DCUN1D1, DDB1, DDRGK1, DDX1, DDX10, DDX18, DDX23, DDX24, DDX39B, DDX42, DDX47, DDX5, DDX50, DDX52, DDX55, DDX56, DDX59, DEAF1, DECR1, DEDD, DEGS1, DENND1B, DENR, DERL2, DESI1, DFFA, DGAT1, DGCR2, DHRS1, DHRS7, DHRS7B, DHX35, DIABLO, DLAT, DLD, DLG3, DLST, DNAJA1, DNAJA2, DNAJA3, DNAJB12, DNAJC11, DNAJC14, DNAJC21, DNAJC25, DNAJC8, DNAJC9, DNM1L, DNM2, DNTTIP1, DOK1, DPH5, DPM1, DPP3, DR1, DRC4, DRG1, DRG2, DSTN, DUS2, DUSP11, DUSP12, DUSP19, DYNC1I2, DYNC1LI1, DYNC1LI2, DYNLRB1, DZIP1L, E2F6, E4F1, ECHS1, ECI2, ECSIT, EDC3, EDEM2, EEA1, EED, EEF1A1, EEF1D, EEF2, EFCAB7, EFL1, EFTUD2, EI24, EIF1, EIF1AX, EIF1B, EIF2A, EIF2AK1, EIF2B1, EIF2B2, EIF2B3, EIF2B5, EIF2S1, EIF3B, EIF3C, EIF3D, EIF3E, EIF3F, EIF3G, EIF3H, EIF3I, EIF3K, EIF3L, EIF4A3, EIF4B, EIF4E, EIF4H, EIF5A, EIF5B, ELOA, ELOVL1, ELOVL5, ELP2, ELP3, ELP5, EMC2, EMC3, EMC4, EMC7, EMC8, EMD, EML3, ENO1, ENSA, ENTPD4, EPB41L2, EPS8L3, ERBB2, ERCC5, ERGIC3, ERI1, ERI3, ERICH1, ERLIN1, ERLIN2, ERP44, ETF1, ETFA, ETFDH, ETS1, EWSR1, EXD2, EXOC1, EXOC3, EXOC5, EXOC8, EXOG, EXOSC10, EXOSC3, EXOSC9, FAAP20, FAF1, FAF2, FAIM, FAM114A2, FAM169A, FAM177A1, FAM204A, FAM20B, FAM219B, FAM3C, FAM53A, FAM76A, FAR1, FARS2, FASTKD1, FASTKD4, FBH1, FBXL3, FBXL5, FBXL6, FBXO11, FBXO21, FBXO3, FBXO34, FBXO45, FBXO6, FBXO7, FBXO8, FBXO9, FBXW11, FBXW2, FBXW8, FCF1, FEM1B, FEZ2, FGFR1OP2, FHIP1B, FIP1L1, FKBP1A, FKBP3, FKBP8, FLYWCH1, FMNL3, FNTA, FNTB, FOXO4, FRA10AC1, FRG1, FTO, FUNDC1, FUNDC2, FXR1, FXR2, FYRD1, FZD3, G3BP2, GABARAPL2, GABPB1, GAK, GALNT1, GATA6, GATAD1, GCDH, GCH1, GDAP2, GDE1, GDI2, GEMIN2, GET1, GET3, GET4, GFM1, GFUS, GGA1, GGA2, GGA3, GGNBP2, GHITM, GID8, GIT2, GLO1, GLRX3, GLS, GLUD1, GLUL, GLYR1, GMDS, GMPR2, GNAI2, GNAI3, GNAS, GNB1, GNG10, GNL2, GOLGA3, GOLGA5, GOLGA7, GOLM2, GOLPH3L, GOPC, GORAB, GORASP1, GORASP2, GOSR2, GOT2, GP1BA, GPALPP1, GPANK1, GPAT4, GPATCH11, GPATCH3, GPBP1, GPBP1L1, GPN3, GPRASP3, GPS1, GRAMD2B, GRB2, GRIPAP1, GRPEL1, GRPEL2, GSKIP, GSR, GSTM1, GSTT2, GTF2A1, GTF2B, GTF2E2, GTF2H1, GTF2H2, GTF2H3, GTF2IRD1, GTF3C5, GTF3C6, GUCD1, H2AZ2, HACD2, HACE1, HADH, HADHA, HADHB, HAUS2, HAUS4, HAUS7, HCFC2, HDAC1, HDAC2, HDAC6, HDDC2, HDGF, HDGFL2, HDHD2, HDHD5, HEATR3, HEBP1, HECTD3, HELQ, HEMK2, HERC4, HGSNAT, HIKESHI, HINFP, HK1, HM13, HMBS, HMCES, HMG20A, HMG20B, HMOX2, HNRNPA2B1, HNRNPC, HNRNPH2, HNRNPK, HNRNPL, HNRNPM, HNRNPUL2, HOXD8, HP1BP3, HPS5, HS2ST1, HSBP1, HSD17B12, HSP90AA1, HSPA4, HSPA8, HSPB8, HTATIP2, IARS2, IDH3A, IDH3B, IDH3G, IER3IP1, IFITM2, IFT20, IFT27, IFT46, IFT52, IFT57, IFTAP, IGBP1, ILF2, ILK, ILKAP, IMMT, IMPA1, ING1, ING2, INIP, INO80E, INPP5A, INPPL1, INTS11, IP6K2, IPO7, IRAK4, IREB2, IRF2, ISCA2, ISCU, ISOC1, IST1, ISY1, ITGB1, ITGB1BP1, ITPK1, ITSN1, JAGN1, JKAMP, JMJD6, JOSD1, JTB, KANSL2, KANSL3, KARS1, KAT14, KAT5, KAT8, KATNA1, KBTBD2, KBTBD4, KCMF1, KCNAB2, KCTD10, KCTD20, KCTD7, KDELR1, KDELR2, KDM1A, KDM4A, KEAP1, KHDC4, KHDRBS1, KIF2A, KIF5B, KIFBP, KIN, KLC1, KLC4, KLF6, KLHDC3, KLHDC4, KLHL2, KLHL22, KLHL7, KMT5A, KPNA3, KPNA6, KRCC1, KRI1, KRIT1, KRR1, KRTCAP2, KTN1, KXD1, LACC1, LAMTOR3, LAP3, LARP1B, LARP7, LARS1, LARS2, LAS1L, LBR, LCMT1, LDLRAP1, LETM1, LETMD1, LGALS8, LHFPL6, LIAS, LIMD1, LIMK2, LIN52, LINS1, LITAF, LIX1L, LMAN2, LMNA, LMO4, LPCAT3, LRCH1, LRRC14B, LRRC42, LRRC47, LRRFIP2, LSG1, LSM10, LUC7L, LUC7L2, LYPLA2, M6PR, MACO1, MAD2L1BP, MAD2L2, MAEA, MAF1, MAGEH1, MAGOHB, MAK16, MAML1, MAN1B1, MAP2K1, MAP2K3, MAP2K5, MAP3K4, MAP3K7, MAP4K4, MAP7D1, MAPK1, MAPK14, MAPK1IP1L, MAPK6, MAPKAP1, MAPKAPK2, MAPRE1, MARK2, MARK3, MAT2B, MATR3, MAX, MBOAT1, MCAT, MCL1, MCUB, MDH1, MDH2, ME1, MEA1, MEAF6, MECR, MED10, MED15, MED19, MED20, MED21, MED28, MED29, MED4, MED6, MED7, MED8, MEIS2, METAP1, METAP2, METTL17, METTL6, METTL9, MFAP1, MFN2, MGAT1, MGME1, MGRN1, MGST3, MIA2, MICAL1, MICU1, MIER1, MINDY1, MIPEP, MIPOL1, MIX23, MKKS, MKLN1, MKRN2, MLF2, MLH1, MLLT10, MMADHC, MNAT1, MOAP1, MOB2, MOB3A, MOB3C, MORF4L1, MOV10, MPC2, MPHOSPH10, MPHOSPH8, MPI, MPV17L2, MRM3, MRPL1, MRPL15, MRPL16, MRPL18, MRPL20, MRPL22, MRPL3, MRPL39, MRPL41, MRPL42, MRPL45, MRPL47, MRPL51, MRPL9, MRPS10, MRPS15, MRPS16, MRPS17, MRPS18A, MRPS23, MRPS30, MRPS33, MRPS5, MRTO4, MSANTD3, MSANTD4, MSH2, MSI2, MSL3, MTA3, MTAP, MTCH1, MTERF2, MTERF3, MTFR1, MTIF2, MTMR6, MTO1, MTPN, MTRF1, MTRR, MUL1, MYDGF, MYL12B, MYL9, MYO19, MYO9B, NAA20, NAA30, NAA35, NAA40, NAA50, NACA, NAE1, NAMPT, NANS, NAP1L1, NAP1L4, NAPA, NAPG, NARS2, NAT10, NAXD, NCBP1, NCK1, NCOA5, NDOR1, NDRG3, NDUFA12, NDUFA8, NDUFA9, NDUFAB1, NDUFAF1, NDUFAF6, NDUFB5, NDUFB6, NDUFB8, NDUFC2, NDUFS2, NDUFV1, NDUFV2, NDUFV3, NECAP2, NELFE, NEMF, NET1, NF2, NFE2L2, NFKB1, NFRKB, NFU1, NFX1, NFXL1, NHSL3, NIPA2, NIPSNAP2, NISCH, NIT1, NKAP, NKAPD1, NKIRAS1, NMD3, NME1, NME2, NME7, NMNAT1, NMNAT3, NMT1, NOA1, NOAZFP, NOL10, NOL11, NOL12, NOL7, NOMO1, NOP14, NOP2, NOP58, NOSIP, NPRL2, NPTN, NRBF2, NRBP1, NRDC, NSD1, NSF, NSFL1C, NSRP1, NSUN2, NT5DC1, NTAN1, NTHL1, NTPCR, NUB1, NUDCD3, NUDT2, NUDT21, NUDT3, NUDT5, NUDT9, NUP54, NUP88, NUS1, NXF1, NXN, OCIAD1, OFD1, OGFOD1, OGFOD3, OLA1, OMA1, ORMDL2, OSBP, OSBPL2, OSBPL9, OSER1, OSGEP, OST4, OTUD6B, OTUD7B, OTULIN, OXA1L, OXSR1, PABPN1, PACC1, PACS1, PACSIN2, PAF1, PAFAH1B1, PAFAH1B2, PAIP1, PAK2, PALM, PANK2, PANX1, PAOX, PAPOLA, PAPSS1, PARG, PARK7, PARN, PARP16, PARP6, PARVB, PAWR, PBDC1, PCBP3, PCNP, PCSK7, PCYT1A, PDAP1, PDCD10, PDCD2, PDCD6IP, PDCL3, PDE7A, PDHA1, PDHB, PDHX, PDIK1L, PDPK1, PDRG1, PDSS2, PDXDC1, PDZD11, PEA15, PEBP1, PELO, PES1, PEX1, PEX11B, PEX14, PEX19, PEX5, PFDN4, PFDN5, PFKM, PFN2, PGAM1, PGAM5, PGAP6, PGD, PGGT1B, PGK1, PGM2, PGRMC1, PGRMC2, PHAX, PHF10, PHF13, PHF14, PHF20L1, PHF5A, PHGDH, PHKG2, PHYH, PI4KB, PIAS3, PIGG, PIGP, PIGU, PIGV, PIGZ, PIK3R2, PIN1, PINX1, PIP5K1A, PISD, PITPNB, PKM, PKN2, PLA2G12A, PLAA, PLCG1, PLEKHA1, PLEKHA5, PLPBP, PMM1, PMM2, PMP22, PMPCA, PMPCB, PNKP, PNO1, PNP, PNPLA6, PNRC2, POFUT1, POGLUT1, POGZ, POLDIP3, POLE3, POLG, POLH, POLR1F, POLR2B, POLR2C, POLR2F, POLR2G, POLR2M, POLR3H, POMK, POMP, POP4, POP5, POT1, PPA1, PPA2, PPFIA1, PPFIBP1, PPIA, PPIE, PPIG, PPIL1, PPIL2, PPIL4, PPM1A, PPM1B, PPM1F, PPME1, PPP1CA, PPP1CB, PPP1CC, PPP1R18, PPP1R2, PPP1R8, PPP2CA, PPP2CB, PPP2R1A, PPP2R2A, PPP2R2D, PPP2R3C, PPP2R5C, PPP3R1, PPP4C, PPP4R3A, PPP4R3B, PPP5C, PPP6C, PPWD1, PRCC, PRDX2, PRDX3, PRDX4, PRDX6, PRELID1, PRELID3B, PRKAB1, PRKACA, PRKAR1A, PRKCD, PRKRIP1, PRMT1, PRMT2, PRMT9, PRORP, PRPF18, PRPF3, PRPF38A, PRPF40A, PRPF6, PRPS2, PRR13, PRR14, PSEN1, PSMA1, PSMA2, PSMA4, PSMA5, PSMA6, PSMB1, PSMB2, PSMB3, PSMB5, PSMB6, PSMB7, PSMC1, PSMC2, PSMC3, PSMC4, PSMC6, PSMD10, PSMD12, PSMD13, PSMD2, PSMD5, PSMD7, PSMD8, PSME1, PSME2, PSME3IP1, PSMF1, PSMG2, PTDSS2, PTGES3, PTOV1, PTP4A2, PTPDC1, PTPMT1, PTPN1, PTPN11, PTPN2, PTPN9, PTPRA, PUDP, PUF60, PUM1, PUS3, PUS7, PWP1, QTRT2, R3HCC1, R3HDM2, R3HDM4, RAB10, RAB11A, RAB11B, RAB12, RAB14, RAB18, RAB1A, RAB1B, RAB21, RAB28, RAB2A, RAB33B, RAB35, RAB4A, RAB5A, RAB5C, RAB6A, RAB7A, RABEP1, RABEPK, RABGAP1, RABGEF1, RABGGTA, RABGGTB, RABL6, RAC1, RACK1, RAD1, RAD23A, RAD23B, RAE1, RALA, RALB, RALY, RANBP3, RAP1A, RAP1B, RAPGEF1, RARS1, RARS2, RASSF1, RASSF3, RASSF8, RBBP4, RBBP5, RBBP7, RBFOX2, RBM17, RBM22, RBM28, RBM34, RBM39, RBM45, RBM6, RBM7, RBM8A, RBMXL1, RBPMS, RCAN1, RCBTB1, RCC2, RCE1, RCN1, RELL1, RER1, RETREG3, REXO2, REXO4, RFWD3, RGS19, RHBDD2, RHEB, RHNO1, RHOA, RHOC, RHOG, RHOT1, RILPL1, RINT1, RIOK3, RIT1, RMND5B, RNASEH1, RNF11, RNF114, RNF115, RNF121, RNF13, RNF14, RNF146, RNF149, RNF167, RNF185, RNF20, RNF214, RNF215, RNF216, RNF220, RNF31, RNF40, RNF43, RNH1, RP2, RPAP2, RPAP3, RPF1, RPIA, RPL10, RPL10A, RPL11, RPL18A, RPL19, RPL21, RPL26, RPL27, RPL27A, RPL29, RPL3, RPL32, RPL34, RPL35A, RPL36A, RPL4, RPL5, RPL6, RPL7A, RPL9, RPLP0, RPN1, RPN2, RPS15A, RPS17, RPS2, RPS24, RPS3, RPS3A, RPS4X, RPS6KA1, RPS8, RPS9, RRAGA, RRAS2, RRP15, RSF1, RSL24D1, RSRC1, RSRC2, RSU1, RTCA, RTCB, RTF1, RTF2, RTN3, RTN4, RTN4IP1, RUNDC1, RWDD1, RWDD2B, RWDD4, RXYLT1, RYBP, RYK, SAE1, SAP30BP, SAP30L, SAR1A, SARNP, SART1, SAV1, SBDS, SCAMP5, SCLT1, SCP2, SCYL1, SCYL2, SDAD1, SDCBP, SDE2, SDHA, SDHAF2, SDHB, SDHC, SEC13, SEC14L1, SEC22B, SEC23A, SEC23B, SEC23IP, SEC24C, SEC31A, SEC61A1, SEC62, SEC63, SEH1L, SELENOF, SELENOT, SENP2, SERPINB6, SESTD1, SETD3, SETDB1, SF3A3, SF3B6, SFT2D1, SGMS1, SGSM3, SGTA, SH3BP5, SH3GLB1, SH3GLB2, SH3RF1, SHARPIN, SHB, SHISA5, SHQ1, SIAH1, SIAH2, SIGMAR1, SIN3A, SKIC8, SKP1, SLBP, SLC10A3, SLC12A4, SLC15A4, SLC18B1, SLC20A2, SLC22A5, SLC25A13, SLC25A17, SLC25A20, SLC25A24, SLC25A38, SLC25A40, SLC25A51, SLC27A4, SLC30A4, SLC30A5, SLC30A9, SLC35A4, SLC35F2, SLC35F5, SLC37A4, SLC39A14, SLC39A8, SLC44A2, SLC61A1, SLC71A1, SLC75A1, SLIRP, SLMAP, SLU7, SMAP1, SMAP2, SMARCA5, SMARCD1, SMARCD2, SMARCE1, SMC1A, SMC6, SMIM20, SMN1, SMNDC1, SMUG1, SMYD2, SNAP23, SNAPC1, SNAPC3, SND1, SNIP1, SNRNP27, SNRNP70, SNRPB2, SNRPC, SNUPN, SNW1, SNX1, SNX14, SNX2, SNX27, SNX3, SNX4, SNX6, SNX8, SPART, SPATS2, SPCS2, SPG21, SPIN1, SPR, SPRYD3, SPRYD4, SPTLC1, SPTLC2, SRD5A3, SREK1IP1, SRI, SRP54, SRP68, SRP72, SRPK1, SRPRA, SRPRB, SRRD, SRSF11, SRSF4, SRSF9, SS18, SSB, SSBP1, SSR1, SSR2, SSR3, SSRP1, ST13, STAU1, STIM2, STIMATE, STIP1, STK24, STK25, STK38, STK39, STRAP, STRIP1, STRN3, STT3A, STT3B, STUB1, STX12, STX16, STX1A, STX4, STX5, STX6, STXBP3, SUB1, SUCLA2, SUCLG1, SUCLG2, SUDS3, SUGP1, SUGT1, SUMF1, SUMO2, SUN1, SUPT3H, SUPT5H, SURF4, SURF6, SYAP1, SYF2, SYNJ2BP, SYVN1, TAF11, TAF12, TAF9, TANK, TARDBP, TAS2R42, TATDN2, TAX1BP1, TAX1BP3, TBC1D1, TBC1D10A, TBC1D10B, TBC1D22B, TBCCD1, TBP, TCAF1, TCEA1, TCEANC2, TCHP, TCP1, TDG, TDP2, TDRD3, TECPR2, TEFM, TENT4B, TEX10, TEX261, TEX264, TFB2M, TFG, TGDS, TGIF2, THAP11, THAP12, THOC1, THOC7, THUMPD3, TIAL1, TIMM17A, TIMM23, TIMM44, TIMMDC1, TINF2, TIPRL, TKT, TLE3, TLK2, TM2D2, TM2D3, TM9SF1, TM9SF2, TM9SF3, TMCO1, TMED1, TMED10, TMED2, TMED9, TMEM106C, TMEM129, TMEM161A, TMEM165, TMEM175, TMEM184C, TMEM185A, TMEM186, TMEM192, TMEM208, TMEM209, TMEM230, TMEM243, TMEM248, TMEM263, TMEM268, TMEM33, TMEM39A, TMEM87A, TMX1, TMX2, TMX3, TOMM20, TOMM34, TOMM70, TOP3A, TOR1A, TOR1AIP1, TOR1B, TOR3A, TOX4, TPD52L2, TPM3, TPP2, TPR, TPST2, TPT1, TRABD, TRAF7, TRAFD1, TRAM1, TRAPPC10, TRAPPC12, TRAPPC2, TRAPPC3, TRAPPC8, TRIM3, TRIOBP, TRIP10, TRIP4, TRIT1, TRMT1L, TRMT5, TRMU, TRNAU1AP, TRPC4AP, TRUB2, TSG101, TSLIG1, TSLIG3B, TSN, TSPAN14, TSPAN3, TSPAN6, TSR1, TSR3, TTC1, TTC14, TTC28, TTC33, TTC7B, TTI2, TUBA4A, TUBGCP3, TUBGCP4, TUFM, TUT1, TWF1, TXN, TXN2, TXNDC11, TXNDC17, TXNDC9, TXNL1, TYRO3, TYW1, U2SURP, UAP1, UBA1, UBA3, UBA52, UBAP1, UBAP2L, UBE2B, UBE2D1, UBE2D2, UBE2D3, UBE2D4, UBE2E1, UBE2E2, UBE2G1, UBE2G2, UBE2I, UBE2J1, UBE2J2, UBE2K, UBE2L3, UBE2M, UBE2N, UBE2O, UBE2Q1, UBE2R2, UBE2V1, UBE2V2, UBFD1, UBIAD1, UBL3, UBLCP1, UBR3, UBR7, UBXN1, UBXN4, UBXN6, UFD1, UFL1, UGDH, UGP2, UNC50, UQCC1, UQCRC1, UQCRC2, UQCRFS1, URGCP, UROS, USB1, USF1, USP14, USP15, USP16, USP3, USP33, USP4, USP47, USP48, USP5, USP7, USP8, UTP11, UTP14A, UTP3, UVRAG, UVSSA, UXS1, UXT, VAMP3, VAMP4, VAPA, VCF1, VCP, VDAC1, VDAC2, VDAC3, VEZT, VHL, VIPAS39, VMA12, VMP1, VPS16, VPS26A, VPS26C, VPS29, VPS33A, VPS35, VPS36, VPS37A, VPS37B, VPS45, VPS4A, VPS4B, VPS50, VRK3, VTA1, WAC, WAPL, WASL, WBP4, WDR24, WDR3, WDR33, WDR41, WDR45B, WDR59, WDR70, WDR83OS, WDR91, WSB2, WTAP, XPA, XPNPEP1, XRCC6, XTBD1, XXYLT1, YAE1, YAF2, YAP1, YARS2, YIPF1, YKT6, YME1L1, YTHDC1, YTHDF1, YTHDF3, YWHAB, YWHAG, YWHAH, YWHAQ, YWHAZ, ZBTB1, ZBTB17, ZBTB2, ZBTB25, ZBTB44, ZC3H14, ZC3H15, ZC3HC1, ZCCHC10, ZCCHC17, ZCCHC8, ZCCHC9, ZCRB1, ZDHHC18, ZDHHC6, ZDHHC7, ZFAND1, ZFTRAF1, ZGPAT, ZMYND11, ZNF146, ZNF189, ZNF212, ZNF226, ZNF326, ZNF410, ZNF420, ZNF431, ZNF451, ZNF511, ZNF512, ZNF638, ZNF706, ZNF740, ZNF770, ZNF773, ZNF888, ZNHIT6, ZNRF1, ZPR1, ZRANB1, ZRANB2, ZSCAN21, ZZZ3

Column: pcbi.1010295.s016.xlsx-Sheet1-Table_S5_List_of_essential_genes_in_CHO_cells_as_identified_by_Kai_et_al_2020
Caption: cells, we used a published functional genomics screen that identified 338 essential genes [39] (**S5 Table**)  List of essential genes in CHO cells as identified by Kai et al. 2020 [39].(XLSX)  Click here for additional data file
Genes (334): AARS1, AARS2, ACO2, ADRM1, AIFM1, AK2, ALG14, ALG2, ALYREF, ANAPC2, ANAPC5, ANKHD1, ANKRD26, ARIH1, ASCC3, ATP6V1A, BANP, BLTP2, BUD23, CAD, CCN4, CCT3, CCT4, CCT7, CDAN1, CDC45, CENATAC, CFL1, CHCHD4, CHMP4B, CHMP6, CHTOP, CIAO2B, CNOT10, COA4, COG7, COG8, COPE, COPS3, COPS6, COQ8B, COX11, CPOX, CPSF3, CSTF1, CTC1, CWC22, CYP51A1, DDB1, DDX21, DDX39B, DDX5, DDX52, DDX54, DDX55, DHODH, DHPS, DHX30, DHX33, DHX9, DIMT1, DKC1, DMAC2, DMAP1, DNAAF5, DNAJA3, DNAJC9, DYNC1H1, EEF2, EFTUD2, EIF2B1, EIF2B4, EIF2B5, EIF3F, EIF3I, EIF3M, EMC1, EPRS1, ERCC2, EXOC1, EXOSC4, EXOSC7, EXOSC8, FARS2, FASN, FASTKD5, FBXO5, FDFT1, FH, FLII, GAPDH, GCLC, GEMIN4, GFPT1, GINS2, GMPPB, GNL2, GPN1, GTF3C3, GTF3C4, HARS1, HAUS4, HCFC1, HMGCS1, HNRNPL, HNRNPU, HSCB, HSD17B10, HSD17B7, HSPA8, HSPA9, HUWE1, ICMT, IMP4, ING1, INTS11, INTS4, ISCA2, ISG20L2, KARS1, KAT5, KATNB1, KBTBD4, KDM8, KIF11, KPNB1, LARS2, LIAS, LIPT1, LIPT2, LONP1, LSM4, LYRM4, MAK16, MARS2, MCM3, MCMBP, MED12, MED18, MED21, MEPCE, MIOS, MRE11, MRPL10, MRPL12, MRPL20, MRPL37, MRPL50, MRPS16, MRPS18A, MRPS30, MRPS5, MRPS7, MTG1, MTG2, MTHFD1, MTO1, MTOR, MYC, NADK2, NCAPD2, NDOR1, NDUFA13, NDUFA2, NDUFA9, NDUFB10, NDUFC2, NDUFS2, NDUFS7, NDUFV2, NELFB, NFS1, NHLRC2, NHP2, NID2, NOC2L, NOC4L, NOP14, NOP56, NPM1, NRBP1, NSMCE1, NUBP2, NUDC, NUDCD3, NUP107, NUP62, NUP98, OGT, PAFAH1B1, PAK2, PES1, PEX12, PFAS, PHB1, PI4KA, PISD, PMF1, PMPCA, POLA1, POLA2, POLD1, POLD2, POLR1A, POLR1B, POLR1C, POLR2H, POLR3A, POLR3B, POLR3E, PPAN, PPAT, PPWD1, PRIM1, PRMT1, PRMT5, PRORP, PRPF19, PRPF31, PSMA4, PSMA6, PSMB1, PSMC4, PSMD11, PSMD14, PSMD4, PSMD6, PSMG3, PSMG4, PTPN11, PUF60, RACGAP1, RACK1, RAD17, RAD50, RAD9A, RIOK2, RPA1, RPE, RPF1, RPL10, RPL13A, RPL14, RPL18A, RPL23A, RPL27, RPL27A, RPL4, RPL6, RPL7L1, RPS14, RPS15A, RPS26, RPS4X, RPS8, RRM1, RRN3, RRP12, RTCB, RUVBL2, SACM1L, SAMM50, SC5D, SCAP, SCFD1, SEC22B, SEC61A1, SF3B1, SIN3A, SKP1, SLC39A10, SLC39A8, SMARCA4, SMC1A, SMC4, SMU1, SNAP23, SNRNP200, SNRNP35, SNRPD3, SNUPN, SPCS3, SPR, SQLE, SREBF2, SRP14, SS18L2, STN1, STRAP, STX5, SUPT5H, TARS2, TBL3, TECR, TERF2, TIMM44, TOE1, TONSL, TOP2A, TP53RK, TRAPPC1, TRMT5, TRMT61A, TSFM, TTC1, TTF1, U2AF1, U2AF2, UBA1, UBA2, UBA52, UBC, UBL5, UFC1, UFD1, UROD, USP36, USP39, VHL, VMA12, VPS51, VPS53, WAPL, WARS2, WASHC3, WDR1, WDR18, WDR43, WDR44, WDR55, WEE1, YARS2, YKT6, ZZZ3
